Paper: PMC9170064 (part 2 of 2)
Gene lists read by software from the paper's tables and supplementary files (Rummagene). Names were converted to human gene symbols, whatever the organism studied; row order is not kept.

Column: pnas.2115960119.sd04.xlsx-Cilium_modulators-Ciliogenesis_regulators
Genes (1376): AASDH, ABCB7, ABCB8, ACP2, ACSM5, ACTR3, ACTR3B, ADA, ADAM15, ADAMTS10, ADAMTS8, ADARB2, ADCK5, ADCY4, ADGRA2, ADGRE1, ADGRE3, ADGRF1, ADORA2A, ADRB2, ADSS1, AFG2B, AFTPH, AGBL5, AGPAT3, AGTPBP1, AGTR1, AHCY, AHI1, AHR, AIDA, AIFM1, AJAP1, AK8, AK9, AKAP14, AKAP7, AKIRIN1, AKT1, ALDH1A3, ALG12, ALMS1, ALYREF, AMN, AMY2B, ANAPC4, ANGEL2, ANK2, ANKMY1, ANKRD16, ANKRD24, ANKRD26, ANKRD42, ANKRD45, ANXA2R, AOC2, AP1M2, AP4S1, APLNR, APOM, ARCN1, ARFGAP3, ARHGAP35, ARID2, ARIH1, ARL13B, ARL14EP, ARL17A, ARL17B, ARL3, ARL6, ARMC12, ARMC2, ARMC3, ARMC9, ARMH3, ARMH4, ARPP19, ARRB1, ARSF, ARTN, ARVCF, ASB18, ASB6, ASXL2, ATAT1, ATF3, ATF5, ATG101, ATL1, ATP11A, ATP12A, ATP1A1, ATP5F1E, ATP6AP2, ATP6V0D2, ATP8A1, ATP9B, ATXN3, ATXN7L1, AVIL, AVPR1B, AWAT1, AZIN2, B3GNT7, B3GNT8, B4GALT1, B9D1, BANK1, BANP, BBOF1, BBS4, BBS5, BBS7, BBS9, BCAS3, BCL6B, BCLAF1, BIRC5, BLOC1S6, BMAL2, BNIP1, BRPF3, BRWD1, C10orf71, C10orf88, C16orf46, C19orf44, C1orf50, C1orf52, C21orf58, C21orf91, C2CD3, C2orf42, C2orf76, C4orf46, C6orf118, CA4, CABCOCO1, CABLES2, CAPRIN2, CAPSL, CARF, CARNMT1, CATIP, CBX5, CBY1, CCDC110, CCDC112, CCDC121, CCDC127, CCDC13, CCDC138, CCDC146, CCDC149, CCDC158, CCDC181, CCDC184, CCDC191, CCDC24, CCDC33, CCDC34, CCDC40, CCDC57, CCDC74A, CCDC81, CCL3, CCL4L2, CCN2, CCNB1, CCNK, CCNO, CCR1, CD160, CD1B, CD1D, CD28, CD68, CDADC1, CDC14A, CDC73, CDHR4, CDK17, CDK20, CDK2AP1, CDKAL1, CDKN2A, CDKN2B, CDNF, CDY1B, CEACAM7, CEBPB, CELA2A, CELSR3, CENPW, CEP104, CEP112, CEP120, CEP126, CEP135, CEP15, CEP152, CEP162, CEP164, CEP19, CEP192, CEP290, CEP41, CEP43, CEP44, CEP57L1, CEP72, CEP76, CEP83, CEP85L, CEP89, CEP97, CES2, CETN3, CFAP100, CFAP107, CFAP157, CFAP161, CFAP184, CFAP210, CFAP251, CFAP263, CFAP300, CFAP410, CFAP43, CFAP44, CFAP45, CFAP47, CFAP53, CFAP57, CFAP58, CFAP65, CFAP69, CFAP70, CFAP74, CFAP77, CFAP91, CFAP95, CFAP96, CFC1B, CFD, CHCHD6, CHD4, CHFR, CHRNE, CHST11, CILP2, CIMAP3, CIMIP1, CLBA1, CLEC18A, CLEC3B, CLHC1, CLPP, CLSTN2, CLXN, CNNM2, CNOT1, CNTRL, COA7, COG6, COIL, COL21A1, COL6A3, COMMD2, COMTD1, COPA, COPB2, COPE, COPS6, COPS9, COPZ1, CPEB1, CPEB3, CPLANE1, CPSF1, CRABP1, CRHR2, CRMP1, CRNKL1, CRYZL1, CSNK1G1, CSPP1, CST5, CT47A1, CT47A3, CT47A6, CTDSP1, CTDSPL2, CTNNAL1, CTPS1, CUL3, CUL9, CYB5R1, CYGB, CYP11B2, CYP17A1, CYP1B1, CYP2C9, CYP46A1, DAPK1, DBF4B, DCAF10, DCAF16, DCAF17, DDB1, DDX1, DDX51, DEFB106A, DEFB116, DENND1A, DENND5B, DEPDC5, DEPDC7, DGAT2, DGKE, DIABLO, DIPK2A, DIS3L2, DLEC1, DMRT2, DNAAF1, DNAAF11, DNAAF2, DNAAF3, DNAAF4, DNAAF8, DNAH5, DNAH6, DNAI1, DNAI2, DNAI3, DNAI4, DNAI7, DNAJA2, DNAJB1, DNAJC11, DNAJC24, DNAJC27, DNAJC9, DNAL1, DNALI1, DNHD1, DOC2A, DOCK7, DORIP1, DPH1, DPM3, DPP3, DPY19L3, DPY30, DRC1, DRC10, DRC12, DRC2, DRC3, DRC4, DRC5, DRC7, DRC8, DRC9, DRD4, DSG2, DTX3, DUSP18, DUSP23, DYDC2, DYNC2H1, DYNC2LI1, DYNLL2, DYNLRB2, DYNLT2B, DYRK3, DYRK4, DZANK1, DZIP1, DZIP1L, ECI1, EDAR, EDRF1, EEF1AKMT2, EFCAB12, EFCAB14, EFCAB6, EFHC1, EFHC2, EFNA5, EFTUD2, EGFLAM, EHMT1, EID2B, EID3, EIF2B2, EIF3E, EIF4A1, EIF4A3, EIF5A, EIF5A2, ELF4, ELOVL4, ELP4, ENDOG, ENDOU, ENDOV, ENKD1, ENKUR, ENOX1, ENPP4, EPDR1, EPHA5, ERCC8, ERICH3, ESX1, ETV7, EVI5, EXOSC3, EXT2, EXTL2, FAAH, FAM117B, FAM149B1, FAM161A, FAM161B, FAM180A, FAM184A, FAM186B, FAM216A, FAM227B, FAM81B, FAM89B, FANK1, FBF1, FBXO11, FBXO16, FBXO24, FBXO34, FBXO44, FBXO47, FCN2, FERRY3, FFAR4, FGF14, FGF6, FIRRM, FKTN, FLACC1, FLNC, FMN2, FMR1, FNDC11, FOXB2, FOXC1, FOXD4, FOXJ1, FOXR2, FRA10AC1, FXN, FYN, FZD6, FZD9, G2E3, GABARAPL2, GAK, GALNT17, GALNT6, GALR2, GARIN2, GAS2L2, GASK1B, GBF1, GCKR, GDF5, GFPT1, GGT1, GLB1L, GLIPR2, GM2A, GNAI3, GNRHR, GPALPP1, GPATCH1, GPATCH2, GPATCH2L, GPBP1L1, GPR119, GPR173, GPR20, GPR63, GPR68, GPR84, GPT2, GRB2, GRIN2C, GRK2, GRK4, GRP, GSC, GSN, GSTCD, GUCY1A2, GUCY2F, H1-8, H4C9, HABP2, HADH, HARS2, HAUS6, HBQ1, HELQ, HERC2, HGF, HINT2, HMBOX1, HMGCS2, HNRNPK, HOXA5, HOXB7, HPDL, HPR, HR, HRH1, HS3ST6, HS6ST1, HSD17B1, HTR1B, HTR1D, HYLS1, ICA1L, ICAM1, ICE2, IFIT3, IFNAR2, IFT140, IFT172, IFT22, IFT25, IFT38, IFT46, IFT54, IFT56, IFT57, IFT70A, IFT70B, IFT74, IFT80, IFT81, IFT88, IGF2, IGFBP5, IGFBP7, IHH, IK, IKBKE, IKZF4, IL15RA, IL17RD, INCA1, INPP4A, INPP5E, INS-IGF2, INTS2, INTU, INVS, IPO13, IQCC, IQCE, IQCH, IQCK, IQUB, ISLR2, ITGB1, ITGB3, ITGB4, ITLN2, ITPRIPL1, JDP2, JHY, JMY, JPH3, JUN, KANSL1, KANSL1L, KANSL2, KAT8, KATNAL1, KATNAL2, KBTBD6, KCMF1, KCND1, KCND3, KCNH8, KCNJ11, KCNJ5, KCNK6, KCNQ1, KCTD5, KDM1A, KDM6A, KHDC1, KIAA0586, KIAA0753, KIAA1586, KIF11, KIF27, KIF2A, KIF3A, KIF3B, KIF9, KIFAP3, KIFC1, KIN, KLHDC9, KLHL7, KPNA2, KPNA5, KPNB1, KRT13, KRT16, KRT23, KRT28, KRT75, KRT8, KRT81, KRTAP4-4, KRTAP5-2, L3HYPDH, L3MBTL1, LAMB2, LARP1B, LATS2, LBHD1, LBR, LCA5, LCA5L, LCAT, LCP2, LGALS7, LGALS7B, LGALSL, LIAT1, LINS1, LMNTD1, LMO1, LONP2, LRAT, LRGUK, LRIF1, LRP3, LRRC23, LRRC26, LRRC27, LRRC28, LRRC43, LRRC46, LRRC49, LRRC51, LRRC56, LRRC71, LRRC8B, LRRCC1, LRRIQ1, LSM11, LSM2, LSM5, LTB4R2, LY6D, LY6G5C, LY6H, LYG1, LYRM7, LYZ, LYZL4, LZTFL1, MADD, MAGEC2, MAMSTR, MAN2B2, MAP1A, MAP9, MAPDA, MAPK15, MARCHF4, MARK4, MAS1, MATCAP2, MATN1, MC4R, MCRS1, MDH1B, MECP2, MED17, MED23, MESD, MEST, METTL15, METTL4, METTL6, MEX3D, MFF, MGA, MID1, MKS1, MLF1, MLIP, MLLT1, MMP27, MMP28, MNS1, MOK, MORN1, MORN3, MORN5, MPDU1, MPHOSPH9, MPV17L, MRC1, MRPL41, MRPL47, MRPL52, MRPS16, MRTFA, MS4A5, MT3, MTCL2, MTHFSD, MTNAP1, MTPN, MTRFR, MTX1, MUC1, MX2, MYCBPAP, MYH10, MYO9A, MYO9B, NAA30, NAPA, NCK2, NEGR1, NEK1, NEK11, NEK4, NEK5, NELFA, NFATC2IP, NFE2L2, NGFR, NIBAN1, NIBAN3, NKAP, NKTR, NKX2-1, NME7, NOS1AP, NOS2, NOXRED1, NPAT, NPHP1, NPHP4, NR1D1, NR1H3, NRBP1, NRBP2, NRG4, NRN1, NSL1, NSUN4, NUAK1, NUDT10, NUDT12, NUP155, NUP54, NXF1, NXF3, ODAD1, ODAD2, ODAD3, ODAD4, ODF2L, OFD1, OLR1, OPN1LW, OPN1MW, OPN1MW2, OPN1MW3, OPN1SW, OPRL1, OR10H1, OR10W1, OR1D2, OR1G1, OR1S1, OR2A1, OR4X2, OR51M1, OR51Q1, OR51T1, OR52L1, ORC4, OSBPL10, OSBPL1A, OSCP1, OTUD6B, OVOL2, P2RY14, P3H1, PACRGL, PALMD, PAPOLG, PAQR3, PAQR5, PAQR8, PARVA, PAXIP1, PBX4, PCBP1, PCDH1, PCDHGA6, PCM1, PCMTD2, PCNX4, PDE1B, PDE8A, PDLIM7, PDS5B, PEX10, PGAM5, PGBD2, PHC1, PHF14, PHF19, PHLPP2, PHOSPHO2, PHTF1, PI4KA, PIAS3, PIBF1, PIERCE1, PIGC, PIGL, PIGN, PIH1D2, PIK3CA, PIK3CG, PIP5K1A, PKNOX1, PKP3, PLA2G3, PLA2G4B, PLCL2, PLD6, PLEC, PLEKHA3, PLK4, PLPP3, PLS3, PLXDC2, PLXNA1, PMP2, PNPO, POC5, PODN, POFUT3, POGZ, POLG2, POLR2I, POP1, POU4F3, PPID, PPIL1, PPIL6, PPM1B, PPP1R12A, PPP2R2A, PPP2R3B, PPP3CC, PPP4R4, PRAF2, PRAMEF13, PRAMEF2, PRDM10, PRDX4, PRIMPOL, PRKAG2, PRKG2, PRMT5, PRMT9, PROCA1, PROSER3, PRPF38A, PRPF40B, PRPF8, PRPH, PRSS33, PRUNE1, PSCA, PSMA3, PSMA6, PSMA7, PSMB1, PSMB3, PSMB6, PSMC1, PSMC5, PSMC6, PSMD11, PSMD14, PSMD7, PSMD8, PSME3, PSMG3, PSPH, PSTK, PTGDS, PTGES, PTPA, PTPDC1, PTPN23, PUF60, PXYLP1, QKI, QRFP, QSER1, RAB15, RAB34, RAB35, RAB36, RAB39B, RAB3IL1, RAB3IP, RABGAP1, RABL2B, RACGAP1, RALGAPA1, RANGAP1, RAP1A, RAPGEF3, RAPSN, RASA3, RASAL2, RB1CC1, RBAK, RBBP6, RBM17, RBM22, RBM25, RBM39, RBM48, RBX1, REC114, REG4, RELL2, RELN, REXO5, RFX3, RFXAP, RGN, RGS14, RGS22, RGS3, RGS7BP, RHO, RHOBTB3, RHOF, RIBC1, RIBC2, RIN1, RLBP1, RMDN3, RNF112, RNF146, RNF26, RNF34, RO60, ROPN1L, RPGRIP1L, RPIA, RPL22, RPL41, RPP30, RSPH1, RSPH3, RSPH4A, RSPH9, RSRC2, RTTN, RUNDC3B, RWDD2A, S100A16, S100A6, SAAL1, SACK1F, SACM1L, SAMD15, SART1, SASS6, SAXO2, SAXO4, SAXO6, SAYSD1, SBK1, SCAMP4, SCD, SDHAF3, SEC22A, SEC22C, SEC23IP, SEC61A2, SEM1, SEMA3C, SEMA4F, SEMG2, SERBP1, SERPINA10, SERPINA11, SERPINB12, SERPINF2, SETDB1, SF3A2, SF3B1, SFI1, SFMBT1, SFPQ, SFR1, SFXN1, SFXN5, SGO1, SGPP1, SH3D19, SHISA5, SIMC1, SIRT6, SLC12A5, SLC16A1, SLC17A8, SLC22A25, SLC25A20, SLC25A23, SLC25A43, SLC2A2, SLC2A8, SLC35E4, SLC38A6, SLC5A12, SLC5A9, SLC6A5, SLC6A9, SLF1, SLIRP, SMARCA1, SMDT1, SMIM8, SMO, SMU1, SMYD4, SNRNP70, SNRPC, SNX11, SON, SORBS3, SORL1, SP140, SPA17, SPACA9, SPAG16, SPAG17, SPAG6, SPAG8, SPAST, SPATA18, SPATA33, SPATA6, SPATA7, SPDYE3, SPEF1, SPEF2, SPICE1, SPMIP4, SPMIP6, SPSB3, SPTBN2, SRRT, SRSF1, SRSF2, SRSF3, SRSF7, SSNA1, SSTR3, SSX2IP, ST18, STAM2, STAR, STH, STK11IP, STK33, STOML2, STPG1, STPG2, STRADA, STRBP, SULT1C4, SUMF2, SUPT3H, SUV39H2, SV2A, SWT1, SYNC, SYNDIG1, SYNGAP1, TAAR8, TAF4B, TAFA3, TAMM41, TANC1, TAOK3, TATDN2, TBC1D19, TBC1D32, TBX19, TCEANC2, TCF21, TCP11L1, TCTN1, TCTN2, TDP1, TDRD3, TDRKH, TDRP, TECPR1, TEKT1, TEKT4, TELO2, TEX10, TEX261, TEX9, TFAP2A, TGFBI, TGFBR3, TGM6, THAP1, THAP5, THAP6, THAP9, THRAP3, TKTL1, TLDC2, TLN1, TLR5, TM2D1, TMED8, TMEM107, TMEM132B, TMEM147, TMEM190, TMEM208, TMEM231, TMEM33, TMEM67, TMEM74B, TMPRSS5, TMPRSS6, TMPRSS9, TMX2, TNPO1, TNRC6B, TNS4, TOGARAM1, TOP2B, TP53AIP1, TPCN1, TPI1, TPPP2, TRAF7, TRAPPC8, TRIM3, TRIM33, TRIM34, TRIM6-TRIM34, TRIM60, TSC22D4, TSFM, TSGA10, TSNAXIP1, TSSK3, TTBK2, TTC12, TTC14, TTC21A, TTC21B, TTC23, TTC5, TTC8, TTC9C, TTLL11, TTLL5, TTLL6, TTLL9, TUBGCP4, TULP3, TYMP, TYW5, UBASH3A, UBC, UBE2D3, UBE2H, UBE2V2, UBE2W, UBE3B, UBL3, UBL5, UBQLN1, UBXN10, UFC1, UGT2B7, UGT3A2, UNK, USH1C, USP36, USP4, VKORC1, VN1R2, VPS13B, VPS50, VPS53, WARS1, WARS2, WBP2NL, WDCP, WDPCP, WDR1, WDR11, WDR19, WDR20, WDR35, WDR48, WDR53, WDR7, WDR83OS, WDR86, WNK4, XAB2, XIAP, XPNPEP3, YAE1, YBX1, YBX3, YPEL1, YTHDC1, ZBBX, ZBED8L, ZBTB10, ZBTB25, ZBTB26, ZBTB41, ZBTB49, ZC2HC1A, ZC2HC1C, ZC3H18, ZC3H6, ZC3H8, ZCCHC7, ZCCHC8, ZCWPW1, ZDHHC11, ZDHHC12, ZDHHC23, ZDHHC4, ZFP1, ZFP14, ZFP2, ZFP41, ZFP64, ZKSCAN4, ZKSCAN5, ZMYM1, ZMYM6, ZMYND10, ZMYND12, ZNF100, ZNF132, ZNF133, ZNF135, ZNF138, ZNF14, ZNF140, ZNF174, ZNF175, ZNF180, ZNF182, ZNF184, ZNF200, ZNF202, ZNF222, ZNF226, ZNF236, ZNF239, ZNF24, ZNF248, ZNF254, ZNF264, ZNF280C, ZNF287, ZNF300, ZNF329, ZNF334, ZNF343, ZNF345, ZNF346, ZNF354C, ZNF383, ZNF391, ZNF404, ZNF407, ZNF415, ZNF420, ZNF43, ZNF442, ZNF445, ZNF446, ZNF451, ZNF461, ZNF462, ZNF471, ZNF473, ZNF484, ZNF502, ZNF507, ZNF510, ZNF518B, ZNF529, ZNF540, ZNF543, ZNF544, ZNF546, ZNF549, ZNF551, ZNF563, ZNF567, ZNF569, ZNF570, ZNF582, ZNF585A, ZNF585B, ZNF586, ZNF597, ZNF599, ZNF606, ZNF610, ZNF614, ZNF623, ZNF653, ZNF681, ZNF687, ZNF70, ZNF721, ZNF74, ZNF76, ZNF780B, ZNF782, ZNF790, ZNF821, ZNF84, ZNF846, ZNF91, ZP3, ZSCAN21, ZSCAN29, ZSCAN32, ZSCAN5B, ZSWIM3, ZWILCH

Column: pnas.2115960119.sd04.xlsx-Cilium_modulators-Unnamed_3
Genes (1376): AASDH, ABCB7, ABCB8, ACP2, ACSM5, ACTR3, ACTR3B, ADA, ADAM15, ADAMTS10, ADAMTS8, ADARB2, ADCK5, ADCY4, ADGRA2, ADGRE1, ADGRE3, ADGRF1, ADORA2A, ADRB2, ADSS1, AFG2B, AFTPH, AGBL5, AGPAT3, AGTPBP1, AGTR1, AHCY, AHI1, AHR, AIDA, AIFM1, AJAP1, AK8, AK9, AKAP14, AKAP7, AKIRIN1, AKT1, ALDH1A3, ALG12, ALMS1, ALYREF, AMN, AMY2B, ANAPC4, ANGEL2, ANK2, ANKMY1, ANKRD16, ANKRD24, ANKRD26, ANKRD42, ANKRD45, ANXA2R, AOC2, AP1M2, AP4S1, APLNR, APOM, ARCN1, ARFGAP3, ARHGAP35, ARID2, ARIH1, ARL13B, ARL14EP, ARL17A, ARL17B, ARL3, ARL6, ARMC12, ARMC2, ARMC3, ARMC9, ARMH3, ARMH4, ARPP19, ARRB1, ARSF, ARTN, ARVCF, ASB18, ASB6, ASXL2, ATAT1, ATF3, ATF5, ATG101, ATL1, ATP11A, ATP12A, ATP1A1, ATP5F1E, ATP6AP2, ATP6V0D2, ATP8A1, ATP9B, ATXN3, ATXN7L1, AVIL, AVPR1B, AWAT1, AZIN2, B3GNT7, B3GNT8, B4GALT1, B9D1, BANK1, BANP, BBOF1, BBS4, BBS5, BBS7, BBS9, BCAS3, BCL6B, BCLAF1, BIRC5, BLOC1S6, BMAL2, BNIP1, BRPF3, BRWD1, C10orf71, C10orf88, C16orf46, C19orf44, C1orf50, C1orf52, C21orf58, C21orf91, C2CD3, C2orf42, C2orf76, C4orf46, C6orf118, CA4, CABCOCO1, CABLES2, CAPRIN2, CAPSL, CARF, CARNMT1, CATIP, CBX5, CBY1, CCDC110, CCDC112, CCDC121, CCDC127, CCDC13, CCDC138, CCDC146, CCDC149, CCDC158, CCDC181, CCDC184, CCDC191, CCDC24, CCDC33, CCDC34, CCDC40, CCDC57, CCDC74A, CCDC81, CCL3, CCL4L2, CCN2, CCNB1, CCNK, CCNO, CCR1, CD160, CD1B, CD1D, CD28, CD68, CDADC1, CDC14A, CDC73, CDHR4, CDK17, CDK20, CDK2AP1, CDKAL1, CDKN2A, CDKN2B, CDNF, CDY1B, CEACAM7, CEBPB, CELA2A, CELSR3, CENPW, CEP104, CEP112, CEP120, CEP126, CEP135, CEP15, CEP152, CEP162, CEP164, CEP19, CEP192, CEP290, CEP41, CEP43, CEP44, CEP57L1, CEP72, CEP76, CEP83, CEP85L, CEP89, CEP97, CES2, CETN3, CFAP100, CFAP107, CFAP157, CFAP161, CFAP184, CFAP210, CFAP251, CFAP263, CFAP300, CFAP410, CFAP43, CFAP44, CFAP45, CFAP47, CFAP53, CFAP57, CFAP58, CFAP65, CFAP69, CFAP70, CFAP74, CFAP77, CFAP91, CFAP95, CFAP96, CFC1B, CFD, CHCHD6, CHD4, CHFR, CHRNE, CHST11, CILP2, CIMAP3, CIMIP1, CLBA1, CLEC18A, CLEC3B, CLHC1, CLPP, CLSTN2, CLXN, CNNM2, CNOT1, CNTRL, COA7, COG6, COIL, COL21A1, COL6A3, COMMD2, COMTD1, COPA, COPB2, COPE, COPS6, COPS9, COPZ1, CPEB1, CPEB3, CPLANE1, CPSF1, CRABP1, CRHR2, CRMP1, CRNKL1, CRYZL1, CSNK1G1, CSPP1, CST5, CT47A1, CT47A3, CT47A6, CTDSP1, CTDSPL2, CTNNAL1, CTPS1, CUL3, CUL9, CYB5R1, CYGB, CYP11B2, CYP17A1, CYP1B1, CYP2C9, CYP46A1, DAPK1, DBF4B, DCAF10, DCAF16, DCAF17, DDB1, DDX1, DDX51, DEFB106A, DEFB116, DENND1A, DENND5B, DEPDC5, DEPDC7, DGAT2, DGKE, DIABLO, DIPK2A, DIS3L2, DLEC1, DMRT2, DNAAF1, DNAAF11, DNAAF2, DNAAF3, DNAAF4, DNAAF8, DNAH5, DNAH6, DNAI1, DNAI2, DNAI3, DNAI4, DNAI7, DNAJA2, DNAJB1, DNAJC11, DNAJC24, DNAJC27, DNAJC9, DNAL1, DNALI1, DNHD1, DOC2A, DOCK7, DORIP1, DPH1, DPM3, DPP3, DPY19L3, DPY30, DRC1, DRC10, DRC12, DRC2, DRC3, DRC4, DRC5, DRC7, DRC8, DRC9, DRD4, DSG2, DTX3, DUSP18, DUSP23, DYDC2, DYNC2H1, DYNC2LI1, DYNLL2, DYNLRB2, DYNLT2B, DYRK3, DYRK4, DZANK1, DZIP1, DZIP1L, ECI1, EDAR, EDRF1, EEF1AKMT2, EFCAB12, EFCAB14, EFCAB6, EFHC1, EFHC2, EFNA5, EFTUD2, EGFLAM, EHMT1, EID2B, EID3, EIF2B2, EIF3E, EIF4A1, EIF4A3, EIF5A, EIF5A2, ELF4, ELOVL4, ELP4, ENDOG, ENDOU, ENDOV, ENKD1, ENKUR, ENOX1, ENPP4, EPDR1, EPHA5, ERCC8, ERICH3, ESX1, ETV7, EVI5, EXOSC3, EXT2, EXTL2, FAAH, FAM117B, FAM149B1, FAM161A, FAM161B, FAM180A, FAM184A, FAM186B, FAM216A, FAM227B, FAM81B, FAM89B, FANK1, FBF1, FBXO11, FBXO16, FBXO24, FBXO34, FBXO44, FBXO47, FCN2, FERRY3, FFAR4, FGF14, FGF6, FIRRM, FKTN, FLACC1, FLNC, FMN2, FMR1, FNDC11, FOXB2, FOXC1, FOXD4, FOXJ1, FOXR2, FRA10AC1, FXN, FYN, FZD6, FZD9, G2E3, GABARAPL2, GAK, GALNT17, GALNT6, GALR2, GARIN2, GAS2L2, GASK1B, GBF1, GCKR, GDF5, GFPT1, GGT1, GLB1L, GLIPR2, GM2A, GNAI3, GNRHR, GPALPP1, GPATCH1, GPATCH2, GPATCH2L, GPBP1L1, GPR119, GPR173, GPR20, GPR63, GPR68, GPR84, GPT2, GRB2, GRIN2C, GRK2, GRK4, GRP, GSC, GSN, GSTCD, GUCY1A2, GUCY2F, H1-8, H4C9, HABP2, HADH, HARS2, HAUS6, HBQ1, HELQ, HERC2, HGF, HINT2, HMBOX1, HMGCS2, HNRNPK, HOXA5, HOXB7, HPDL, HPR, HR, HRH1, HS3ST6, HS6ST1, HSD17B1, HTR1B, HTR1D, HYLS1, ICA1L, ICAM1, ICE2, IFIT3, IFNAR2, IFT140, IFT172, IFT22, IFT25, IFT38, IFT46, IFT54, IFT56, IFT57, IFT70A, IFT74, IFT80, IFT81, IFT88, IGF2, IGFBP5, IGFBP7, IHH, IK, IKBKE, IKZF4, IL15RA, IL17RD, INCA1, INPP4A, INPP5E, INS-IGF2, INTS2, INTU, INVS, IPO13, IQCC, IQCE, IQCH, IQCK, IQUB, ISLR2, ITGB1, ITGB3, ITGB4, ITLN2, ITPRIPL1, JDP2, JHY, JMY, JPH3, JUN, KANSL1, KANSL1L, KANSL2, KAT8, KATNAL1, KATNAL2, KBTBD6, KCMF1, KCND1, KCND3, KCNH8, KCNJ11, KCNJ5, KCNK6, KCNQ1, KCTD5, KDM1A, KDM6A, KHDC1, KIAA0586, KIAA0753, KIAA1586, KIF11, KIF27, KIF2A, KIF3A, KIF3B, KIF9, KIFAP3, KIFC1, KIN, KLHDC9, KLHL7, KPNA2, KPNA5, KPNB1, KRT13, KRT16, KRT23, KRT28, KRT75, KRT8, KRT81, KRTAP4-4, KRTAP5-2, L3HYPDH, L3MBTL1, LAMB2, LARP1B, LATS2, LBHD1, LBR, LCA5, LCA5L, LCAT, LCP2, LGALS7, LGALS7B, LGALSL, LIAT1, LINS1, LMNTD1, LMO1, LONP2, LRAT, LRGUK, LRIF1, LRP3, LRRC23, LRRC26, LRRC27, LRRC28, LRRC43, LRRC46, LRRC49, LRRC56, LRRC71, LRRC8B, LRRCC1, LRRIQ1, LRTOMT, LSM11, LSM2, LSM5, LTB4R2, LY6D, LY6G5C, LY6H, LYG1, LYRM7, LYZ, LYZL4, LZTFL1, MADD, MAGEC2, MAMSTR, MAN2B2, MAP1A, MAP9, MAPDA, MAPK15, MARCHF4, MARK4, MAS1, MATCAP2, MATN1, MC4R, MCRS1, MDH1B, MECP2, MED17, MED23, MESD, MEST, METTL15, METTL4, METTL6, MEX3D, MFF, MGA, MID1, MKS1, MLF1, MLIP, MLLT1, MMP27, MMP28, MNS1, MOK, MORN1, MORN3, MORN5, MPDU1, MPHOSPH9, MPV17L, MRC1, MRPL41, MRPL47, MRPL52, MRPS16, MRTFA, MS4A5, MT3, MTCL2, MTHFSD, MTNAP1, MTPN, MTRFR, MTX1, MUC1, MX2, MYCBPAP, MYH10, MYO9A, MYO9B, NAA30, NAPA, NCK2, NEGR1, NEK1, NEK11, NEK4, NEK5, NELFA, NFATC2IP, NFE2L2, NGFR, NIBAN1, NIBAN3, NKAP, NKTR, NKX2-1, NME7, NOS1AP, NOS2, NOXRED1, NPAT, NPHP1, NPHP4, NR1D1, NR1H3, NRBP1, NRBP2, NRG4, NRN1, NSL1, NSUN4, NUAK1, NUDT10, NUDT12, NUP155, NUP54, NXF1, NXF3, ODAD1, ODAD2, ODAD3, ODAD4, ODF2L, OFD1, OLR1, OPN1LW, OPN1MW, OPN1MW2, OPN1MW3, OPN1SW, OPRL1, OR10H1, OR10W1, OR1D2, OR1G1, OR1S1, OR2A1, OR4X2, OR51M1, OR51Q1, OR51T1, OR52L1, ORC4, OSBPL10, OSBPL1A, OSCP1, OTUD6B, OVOL2, P2RY14, P3H1, PACRGL, PALMD, PAPOLG, PAQR3, PAQR5, PAQR8, PARVA, PAXIP1, PBX4, PCBP1, PCDH1, PCDHGA6, PCM1, PCMTD2, PCNX4, PDE1B, PDE8A, PDLIM7, PDS5B, PEX10, PGAM5, PGBD2, PHC1, PHF14, PHF19, PHLPP2, PHOSPHO2, PHTF1, PI4KA, PIAS3, PIBF1, PIERCE1, PIGC, PIGL, PIGN, PIH1D2, PIK3CA, PIK3CG, PIP5K1A, PKNOX1, PKP3, PLA2G3, PLA2G4B, PLCL2, PLD6, PLEC, PLEKHA3, PLK4, PLPP3, PLS3, PLXDC2, PLXNA1, PMP2, PNPO, POC5, PODN, POFUT3, POGZ, POLG2, POLR2I, POP1, POU4F3, PPID, PPIL1, PPIL6, PPM1B, PPP1R12A, PPP2R2A, PPP2R3B, PPP3CC, PPP4R4, PRAF2, PRAMEF13, PRAMEF2, PRDM10, PRDX4, PRIMPOL, PRKAG2, PRKG2, PRMT5, PRMT9, PROCA1, PROSER3, PRPF38A, PRPF40B, PRPF8, PRPH, PRSS33, PRUNE1, PSCA, PSMA3, PSMA6, PSMA7, PSMB1, PSMB3, PSMB6, PSMC1, PSMC5, PSMC6, PSMD11, PSMD14, PSMD7, PSMD8, PSME3, PSMG3, PSPH, PSTK, PTGDS, PTGES, PTPA, PTPDC1, PTPN23, PUF60, PXYLP1, QKI, QRFP, QSER1, RAB15, RAB34, RAB35, RAB36, RAB39B, RAB3IL1, RAB3IP, RABGAP1, RABL2B, RACGAP1, RALGAPA1, RANGAP1, RAP1A, RAPGEF3, RAPSN, RASA3, RASAL2, RB1CC1, RBAK, RBBP6, RBM17, RBM22, RBM25, RBM39, RBM48, RBX1, REC114, REG4, RELL2, RELN, REXO5, RFX3, RFXAP, RGN, RGS14, RGS22, RGS3, RGS7BP, RHO, RHOBTB3, RHOF, RIBC1, RIBC2, RIN1, RLBP1, RMDN3, RNF112, RNF146, RNF26, RNF34, RO60, ROPN1L, RPGRIP1L, RPIA, RPL22, RPL41, RPP30, RSPH1, RSPH3, RSPH4A, RSPH9, RSRC2, RTTN, RUNDC3B, RWDD2A, S100A16, S100A6, SAAL1, SACK1F, SACM1L, SAMD15, SART1, SASS6, SAXO2, SAXO4, SAXO6, SAYSD1, SBK1, SCAMP4, SCD, SDHAF3, SEC22A, SEC22C, SEC23IP, SEC61A2, SEM1, SEMA3C, SEMA4F, SEMG2, SERBP1, SERPINA10, SERPINA11, SERPINB12, SERPINF2, SETDB1, SF3A2, SF3B1, SFI1, SFMBT1, SFPQ, SFR1, SFXN1, SFXN5, SGO1, SGPP1, SH3D19, SHISA5, SIMC1, SIRT6, SLC12A5, SLC16A1, SLC17A8, SLC22A25, SLC25A20, SLC25A23, SLC25A43, SLC2A2, SLC2A8, SLC35E4, SLC38A6, SLC5A12, SLC5A9, SLC6A5, SLC6A9, SLF1, SLIRP, SMARCA1, SMDT1, SMIM8, SMO, SMU1, SMYD4, SNRNP70, SNRPC, SNX11, SON, SORBS3, SORL1, SP140, SPA17, SPACA9, SPAG16, SPAG17, SPAG6, SPAG8, SPAST, SPATA18, SPATA33, SPATA6, SPATA7, SPDYE3, SPEF1, SPEF2, SPICE1, SPMIP4, SPMIP6, SPSB3, SPTBN2, SRRT, SRSF1, SRSF2, SRSF3, SRSF7, SSNA1, SSTR3, SSX2IP, ST18, STAM2, STAR, STH, STK11IP, STK33, STOML2, STPG1, STPG2, STRADA, STRBP, SULT1C4, SUMF2, SUPT3H, SUV39H2, SV2A, SWT1, SYNC, SYNDIG1, SYNGAP1, TAAR8, TAF4B, TAFA3, TAMM41, TANC1, TAOK3, TATDN2, TBC1D19, TBC1D32, TBX19, TCEANC2, TCF21, TCP11L1, TCTN1, TCTN2, TDP1, TDRD3, TDRKH, TDRP, TECPR1, TEKT1, TEKT4, TELO2, TEX10, TEX261, TEX9, TFAP2A, TGFBI, TGFBR3, TGM6, THAP1, THAP5, THAP6, THAP9, THRAP3, TKTL1, TLDC2, TLN1, TLR5, TM2D1, TMED8, TMEM107, TMEM132B, TMEM147, TMEM190, TMEM208, TMEM231, TMEM33, TMEM67, TMEM74B, TMPRSS5, TMPRSS6, TMPRSS9, TMX2, TNPO1, TNRC6B, TNS4, TOGARAM1, TOP2B, TP53AIP1, TPCN1, TPI1, TPPP2, TRAF7, TRAPPC8, TRIM3, TRIM33, TRIM34, TRIM6-TRIM34, TRIM60, TSC22D4, TSFM, TSGA10, TSNAXIP1, TSSK3, TTBK2, TTC12, TTC14, TTC21A, TTC21B, TTC23, TTC5, TTC8, TTC9C, TTLL11, TTLL5, TTLL6, TTLL9, TUBGCP4, TULP3, TXNRD3, TYMP, TYW5, UBASH3A, UBC, UBE2D3, UBE2H, UBE2V2, UBE2W, UBE3B, UBL3, UBL5, UBQLN1, UBXN10, UFC1, UGT2B7, UGT3A2, UNK, USH1C, USP36, USP4, VKORC1, VN1R2, VPS13B, VPS50, VPS53, WARS1, WARS2, WBP2NL, WDCP, WDPCP, WDR1, WDR11, WDR19, WDR20, WDR35, WDR48, WDR53, WDR7, WDR83OS, WDR86, WNK4, XAB2, XIAP, XPNPEP3, YAE1, YBX1, YBX3, YPEL1, YTHDC1, ZBBX, ZBED8L, ZBTB10, ZBTB25, ZBTB26, ZBTB41, ZBTB49, ZC2HC1A, ZC2HC1C, ZC3H18, ZC3H6, ZC3H8, ZCCHC7, ZCCHC8, ZCWPW1, ZDHHC11, ZDHHC12, ZDHHC23, ZDHHC4, ZFP1, ZFP14, ZFP2, ZFP41, ZFP64, ZKSCAN4, ZKSCAN5, ZMYM1, ZMYM6, ZMYND10, ZMYND12, ZNF100, ZNF132, ZNF133, ZNF135, ZNF138, ZNF14, ZNF140, ZNF174, ZNF175, ZNF180, ZNF182, ZNF184, ZNF200, ZNF202, ZNF222, ZNF226, ZNF236, ZNF239, ZNF24, ZNF248, ZNF254, ZNF264, ZNF280C, ZNF287, ZNF300, ZNF329, ZNF334, ZNF343, ZNF345, ZNF346, ZNF354C, ZNF383, ZNF391, ZNF404, ZNF407, ZNF415, ZNF420, ZNF43, ZNF442, ZNF445, ZNF446, ZNF451, ZNF461, ZNF462, ZNF471, ZNF473, ZNF484, ZNF502, ZNF507, ZNF510, ZNF518B, ZNF529, ZNF540, ZNF543, ZNF544, ZNF546, ZNF549, ZNF551, ZNF563, ZNF567, ZNF569, ZNF570, ZNF582, ZNF585A, ZNF585B, ZNF586, ZNF597, ZNF599, ZNF606, ZNF610, ZNF614, ZNF623, ZNF653, ZNF681, ZNF687, ZNF70, ZNF721, ZNF74, ZNF76, ZNF780B, ZNF782, ZNF790, ZNF821, ZNF84, ZNF846, ZNF91, ZP3, ZSCAN21, ZSCAN29, ZSCAN32, ZSCAN5B, ZSWIM3, ZWILCH

Column: pnas.2115960119.sd04.xlsx-Cilium_modulators-Common
Genes (345): ACTR3, AHI1, AK8, AK9, AKAP14, AKT1, ALMS1, ANKRD45, ARL13B, ARL3, ARL6, ARMC3, ARMC9, AVIL, B9D1, BBOF1, BBS4, BBS5, BBS7, BBS9, C21orf58, C2CD3, C6orf118, CABCOCO1, CAPSL, CATIP, CBY1, CCDC13, CCDC146, CCDC181, CCDC191, CCDC33, CCDC40, CCDC74A, CCDC81, CCNB1, CCNO, CDC14A, CDK20, CELSR3, CEP104, CEP126, CEP135, CEP162, CEP164, CEP19, CEP290, CEP41, CEP72, CEP83, CEP89, CEP97, CETN3, CFAP100, CFAP107, CFAP157, CFAP161, CFAP184, CFAP210, CFAP251, CFAP263, CFAP300, CFAP410, CFAP43, CFAP44, CFAP45, CFAP47, CFAP53, CFAP57, CFAP58, CFAP65, CFAP69, CFAP70, CFAP74, CFAP77, CFAP91, CFAP95, CFAP96, CHD4, CIMAP3, CIMIP1, CLBA1, CLXN, CNNM2, COPB2, CRNKL1, CSNK1G1, CSPP1, DDX1, DLEC1, DNAAF1, DNAAF11, DNAAF2, DNAAF3, DNAAF4, DNAAF8, DNAH5, DNAH6, DNAI1, DNAI2, DNAI3, DNAI4, DNAI7, DNAJB1, DNAL1, DNALI1, DOCK7, DPY30, DRC1, DRC10, DRC12, DRC2, DRC3, DRC4, DRC5, DRC7, DRC8, DRC9, DSG2, DYDC2, DYNC2H1, DYNC2LI1, DYNLL2, DYNLRB2, DYNLT2B, DYRK4, DZANK1, DZIP1, DZIP1L, EFCAB12, EFCAB6, EFHC1, EFHC2, EFTUD2, EIF5A, ELP4, ENKD1, ENKUR, ERICH3, FAM161A, FAM161B, FAM81B, FANK1, FBF1, FLACC1, FOXJ1, GAK, GBF1, GRK2, GSN, GUCY2F, HNRNPK, HYLS1, IFIT3, IFT140, IFT172, IFT22, IFT25, IFT38, IFT46, IFT54, IFT56, IFT57, IFT70A, IFT70B, IFT74, IFT80, IFT81, IFT88, INPP5E, INTS2, INTU, INVS, IQCE, IQCH, IQCK, IQUB, ITGB1, ITGB4, JHY, KATNAL1, KATNAL2, KIAA0586, KIAA0753, KIF27, KIF2A, KIF3A, KIF3B, KIF9, KIFAP3, KPNA2, LCA5, LMNTD1, LRRC23, LRRC26, LRRC43, LRRC46, LRRC49, LRRC71, LSM5, LZTFL1, MAP1A, MAP9, MARK4, MDH1B, MKS1, MLF1, MNS1, MOK, MORN3, MORN5, MPDU1, MYCBPAP, MYH10, NEK1, NEK11, NEK4, NGFR, NIBAN1, NME7, NPHP1, NPHP4, ODAD1, ODAD2, ODAD3, ODAD4, OFD1, OPN1LW, OPN1MW, OPN1MW2, OPN1SW, OSCP1, PCM1, PHC1, PHLPP2, PHTF1, PIBF1, PIERCE1, PIH1D2, PKP3, PLA2G3, PPID, PPIL6, PPP1R12A, PRDX4, PRMT5, PRPH, PSMB3, PSMC1, PSMC5, PSMD14, PTPDC1, PTPN23, QKI, RAB15, RAB35, RAB36, RAB3IP, RABL2B, RALGAPA1, RANGAP1, RAP1A, RAPSN, RBM22, RFX3, RGS22, RHO, RIBC1, RIBC2, RO60, ROPN1L, RPGRIP1L, RSPH1, RSPH3, RSPH4A, RSPH9, RTTN, SAMD15, SASS6, SAXO2, SAXO4, SAXO6, SCD, SEC61A2, SERBP1, SLIRP, SMO, SPA17, SPAG16, SPAG17, SPAG6, SPAG8, SPATA18, SPATA6, SPATA7, SPEF1, SPEF2, SPMIP6, SRSF1, SSNA1, SSTR3, SSX2IP, STK33, STPG1, STPG2, TBC1D32, TCTN1, TCTN2, TEKT1, TEKT4, TEX9, TMEM107, TMEM231, TMEM67, TNPO1, TOGARAM1, TPI1, TPPP2, TSGA10, TSNAXIP1, TTBK2, TTC12, TTC21A, TTC21B, TTC8, TTLL11, TTLL5, TTLL6, TTLL9, TUBGCP4, TULP3, UBE2V2, UBXN10, USH1C, WDPCP, WDR1, WDR11, WDR19, WDR35, XPNPEP3, ZBBX, ZC2HC1A, ZMYND10, ZMYND12, ZWILCH

Column: pnas.2115960119.sd04.xlsx-Cilium_modulators-Unnamed_5
Genes (344): ACTR3, AHI1, AK8, AK9, AKAP14, AKT1, ALMS1, ANKRD45, ARL13B, ARL3, ARL6, ARMC3, ARMC9, AVIL, B9D1, BBOF1, BBS4, BBS5, BBS7, BBS9, C21orf58, C2CD3, C6orf118, CABCOCO1, CAPSL, CATIP, CBY1, CCDC13, CCDC146, CCDC181, CCDC191, CCDC33, CCDC40, CCDC74A, CCDC81, CCNB1, CCNO, CDC14A, CDK20, CELSR3, CEP104, CEP126, CEP135, CEP162, CEP164, CEP19, CEP290, CEP41, CEP72, CEP83, CEP89, CEP97, CETN3, CFAP100, CFAP107, CFAP157, CFAP161, CFAP184, CFAP210, CFAP251, CFAP263, CFAP300, CFAP410, CFAP43, CFAP44, CFAP45, CFAP47, CFAP53, CFAP57, CFAP58, CFAP65, CFAP69, CFAP70, CFAP74, CFAP77, CFAP91, CFAP95, CFAP96, CHD4, CIMAP3, CIMIP1, CLBA1, CLXN, CNNM2, COPB2, CRNKL1, CSNK1G1, CSPP1, DDX1, DLEC1, DNAAF1, DNAAF11, DNAAF2, DNAAF3, DNAAF4, DNAAF8, DNAH5, DNAH6, DNAI1, DNAI2, DNAI3, DNAI4, DNAI7, DNAJB1, DNAL1, DNALI1, DOCK7, DPY30, DRC1, DRC10, DRC12, DRC2, DRC3, DRC4, DRC5, DRC7, DRC8, DRC9, DSG2, DYDC2, DYNC2H1, DYNC2LI1, DYNLL2, DYNLRB2, DYNLT2B, DYRK4, DZANK1, DZIP1, DZIP1L, EFCAB12, EFCAB6, EFHC1, EFHC2, EFTUD2, EIF5A, ELP4, ENKD1, ENKUR, ERICH3, FAM161A, FAM161B, FAM81B, FANK1, FBF1, FLACC1, FOXJ1, GAK, GBF1, GRK2, GSN, GUCY2F, HNRNPK, HYLS1, IFIT3, IFT140, IFT172, IFT22, IFT25, IFT38, IFT46, IFT54, IFT56, IFT57, IFT70A, IFT74, IFT80, IFT81, IFT88, INPP5E, INTS2, INTU, INVS, IQCE, IQCH, IQCK, IQUB, ITGB1, ITGB4, JHY, KATNAL1, KATNAL2, KIAA0586, KIAA0753, KIF27, KIF2A, KIF3A, KIF3B, KIF9, KIFAP3, KPNA2, LCA5, LMNTD1, LRRC23, LRRC26, LRRC43, LRRC46, LRRC49, LRRC71, LSM5, LZTFL1, MAP1A, MAP9, MARK4, MDH1B, MKS1, MLF1, MNS1, MOK, MORN3, MORN5, MPDU1, MYCBPAP, MYH10, NEK1, NEK11, NEK4, NGFR, NIBAN1, NME7, NPHP1, NPHP4, ODAD1, ODAD2, ODAD3, ODAD4, OFD1, OPN1LW, OPN1MW, OPN1MW2, OPN1SW, OSCP1, PCM1, PHC1, PHLPP2, PHTF1, PIBF1, PIERCE1, PIH1D2, PKP3, PLA2G3, PPID, PPIL6, PPP1R12A, PRDX4, PRMT5, PRPH, PSMB3, PSMC1, PSMC5, PSMD14, PTPDC1, PTPN23, QKI, RAB15, RAB35, RAB36, RAB3IP, RABL2B, RALGAPA1, RANGAP1, RAP1A, RAPSN, RBM22, RFX3, RGS22, RHO, RIBC1, RIBC2, RO60, ROPN1L, RPGRIP1L, RSPH1, RSPH3, RSPH4A, RSPH9, RTTN, SAMD15, SASS6, SAXO2, SAXO4, SAXO6, SCD, SEC61A2, SERBP1, SLIRP, SMO, SPA17, SPAG16, SPAG17, SPAG6, SPAG8, SPATA18, SPATA6, SPATA7, SPEF1, SPEF2, SPMIP6, SRSF1, SSNA1, SSTR3, SSX2IP, STK33, STPG1, STPG2, TBC1D32, TCTN1, TCTN2, TEKT1, TEKT4, TEX9, TMEM107, TMEM231, TMEM67, TNPO1, TOGARAM1, TPI1, TPPP2, TSGA10, TSNAXIP1, TTBK2, TTC12, TTC21A, TTC21B, TTC8, TTLL11, TTLL5, TTLL6, TTLL9, TUBGCP4, TULP3, UBE2V2, UBXN10, USH1C, WDPCP, WDR1, WDR11, WDR19, WDR35, XPNPEP3, ZBBX, ZC2HC1A, ZMYND10, ZMYND12, ZWILCH

Column: pnas.2115960119.sd04.xlsx-65_genes-List_of_genes_that_are_modulated_by_Alprostadil_treatment_and_belong_to_cilium_modulators_65_genes
Genes (65): ABLIM3, ABRACL, ACO1, ACO2, ACTN1, ALDH1A1, ANK2, ANK3, ANXA3, ATP2B4, CALD1, CAPN2, CAV1, CCN2, CD1D, CD82, CDKN2B, CEP15, CFAP221, COL4A1, COL6A3, CYGB, DDAH1, DUSP23, DYSF, EFCAB10, ENAH, ENOX1, ENPP5, FLNA, FLNC, GLIPR2, GNAI1, GOT1, HSPB1, IGFBP5, IL17RD, ITGA3, ITGAV, ITGB3, ITGB4, ITGB5, JUN, L1CAM, LPP, MAP1A, MAP1B, MEST, MYO5B, NID2, NUAK1, PALMD, PROM1, RRAD, RRAS2, SYNC, TBC1D19, THBS1, TPM4, TUBA1A, TUBA1C, TUBB2A, TUBB2B, TUBB4A, TUBB6
